Source: Rummagene, which extracts columns of genes from supplementary tables. Genes are given as human symbols even where the study used another organism, and not in the table's order.

Genes (13): CCL1, CCL17, CCL22, CCL3, CCL4, CCL5, CCR4, CCR5, CCR8, CXCL10, CXCL9, CXCR3, GAPDH
Column: 10753_2013_Article_9606.nxml--Genes
Caption: homogenizer device (Power Gen1000, Fischer Scientific, Hampton, NH). After determining the optical density at **2**  List of Genes Studied and Primers Sequences Used for Real-Time PCR AmplificationCCL1CCL3CCL4CCL5CXCL9CXCL10CCL17CCL22CCR4CCR5CCR8CXCR3GAPDH

Paper: PMC3708284
